Paper: PMC4455698
Source: Rummagene, which extracts columns of genes from supplementary tables. Genes are given as human symbols even where the study used another organism, and not in the table's order.

Column: 12943_2015_Article_371.nxml--Unnamed_0
Caption: this analysis to reported HOTAIR target genes in pancreatic and esophageal cancer cells (Table **3**)  Expression of selected genes affected by ectopic HOTAIR overexpression according to Gupta et al. [15], Kim et al. [18] and Li et al. [21] in comparison with microarray data from transfected bladder cancer cell linesJAM2PCDH10PCDHB5ABL2SNAIL1LAMB3LAMC2GDF15IL29IL28AIL28BIFTM1OAS1MX1
Genes (13): ABL2, GDF15, IFNL1, IFNL2, IFNL3, JAM2, LAMB3, LAMC2, MX1, OAS1, PCDH10, PCDHB5, SNAI1
